Paper: PMC11231221
Source: Rummagene, which extracts columns of genes from supplementary tables. Genes are given as human symbols even where the study used another organism, and not in the table's order.

Column: 43856_2024_506_MOESM3_ESM.xlsx-SD8-Unnamed_2
Genes (9): TRIM4, NPNT, FUT2, ABO, OAS1, TYK2, MUC5B, PSMD3, LZTFL1
